Source: Rummagene, which extracts columns of genes from supplementary tables. Genes are given as human symbols even where the study used another organism, and not in the table's order.

Genes (10): AKT1, CREB1, EGFR, IFNG, IL6, MAPK8, PRRT2, TGFB1, TNF, VEGFA
Column: v1.xml-Table_1-Literature_Review_Data

Paper: PMC4164309
